Source: Rummagene, which extracts columns of genes from supplementary tables. Genes are given as human symbols even where the study used another organism, and not in the table's order.

Genes (428): AAAS, ACE, ACO2, ACP2, ACTC1, ACTR1A, ADH1B, AFM, AK1, ALDOC, ALOX5AP, ALYREF, ANO8, ANXA1, AP1S2, AP3S2, AP4E1, API5, ARFGEF2, ARHGAP6, ARL8A, ARPC1B, ARPC2, ATP5MF, B2M, BCAR1, BCAS2, BCL2L13, BCL2L2, BCLAF1, BDH2, BET1, BORCS5, BPNT2, BRD4, BRIX1, BUD31, C1QBP, CAD, CALCOCO2, CALD1, CAMK2B, CARM1, CCAR2, CCDC50, CCDC9B, CD151, CD93, CDK5, CDK5RAP2, CDK6, CDKN2C, CDS2, CELSR2, CFAP20, CHD2, CIAO3, CLASP2, CLNS1A, CNTN4, COASY, COBL, COL15A1, COL21A1, COL6A5, COPE, COPS2, COTL1, CPD, CPPED1, CPQ, CPSF1, CSE1L, CSNK1G3, CSPG4, CTNNB1, CTNNBL1, CTNND1, CUL2, CYP11B1, DARS2, DBR1, DCAF1, DCPS, DCTN1, DCTN3, DCTN4, DDX17, DDX19A, DDX20, DDX23, DDX24, DDX41, DDX6, DERA, DHRS11, DHX29, DMXL1, DNAJB11, DNAJC16, DOP1B, DTNB, EHD4, EIF2B4, EIF2S3, EIF3C, EIF4G1, EIF4G2, EIF5A, ELAVL1, ELMO1, ELP1, EMILIN1, EOGT, EPB41L3, EPM2AIP1, ERF, ERG28, EXOC3L2, FAAH, FAM120B, FAM50A, FARSA, FARSB, FAS, FAT2, FBL, FBLL1, FBLN1, FCHO2, FHIP2A, FHOD1, FLII, FLNB, FMO5, FMR1, FN1, FRAS1, FTO, FUBP3, GANAB, GATAD2A, GCC2, GDE1, GEMIN4, GLYR1, GNAO1, GNB1, GOLGA2, GOT1, GPC1, GPKOW, GPX3, GRK2, GRWD1, GTPBP4, H1-5, H2AC21, H3-3B, H3-7, H4C1, HADHA, HCFC1, HDHD5, HECTD3, HLA-A, HLA-DRA, HMGN3, HNRNPH1, HNRNPL, HNRNPR, HNRNPUL1, HNRNPUL2, HS1BP3, HSCB, HSD17B8, HSF1, HSPA2, HUWE1, ILF2, ILF3, IMMT, IPO11, IPO4, IPO7, IRF2BPL, IRF6, ISCA2, ITPR1, KARS1, KHSRP, KIF13B, KIF5B, KLC1, KLKB1, LAMA3, LAP3, LCMT1, LGALS3, LGI2, LMNA, LMNB1, LMNB2, LRATD2, LRG1, LRRC40, LRRFIP1, LXN, MAEA, MARCKS, MAT2A, MATR3, MCMBP, MDH1, MECP2, MED16, METTL16, MFN2, MFSD6, MPC2, MPP7, MRPL2, MRPL27, MRPL40, MRPL46, MSN, MT-ATP8, MTA2, MTMR9, MVD, MYH10, MYO1C, MYO1D, MZT2B, NAMPT, NASP, NBEA, NCDN, NCLN, NDUFS3, NF1, NHLRC3, NONO, NOP56, NOP58, NPLOC4, NPM2, NRM, NSUN2, NUB1, NUP155, NUP205, NUP93, OGFOD3, OGFR, OTUD7B, OXSR1, PAIP1, PANK4, PAPOLA, PATJ, PCNA, PDCD6, PDIA4, PDK2, PDXDC1, PECAM1, PGP, PIK3C2A, PITRM1, PLCB1, PLEKHA1, PLS3, POLR1C, PPFIA1, PPL, PPME1, PPP1CA, PPP1R12A, PPP1R21, PRCP, PRKAB2, PRKCSH, PRKDC, PROS1, PRPF6, PRPF8, PSME3, PTK2, PTPRJ, PUS7, PYCR2, QPRT, RAB2A, RAB34, RAB5B, RAB5C, RABGGTA, RAD21, RAD50, RANBP2, RARS2, RASIP1, RBM12, RBM12B, RBM3, RBM39, RBMX, RCC1, RCN1, RETREG3, RICTOR, RIMOC1, RMC1, RMDN1, RMDN3, RNF170, RNF213, RPL13A, RPL15, RPL21, RPL27A, RPS11, RPS15A, RPS23, RPS25, RPS27A, RPS9, RRAGC, S100A1, S100A12, S100A4, SAE1, SAFB, SAMD1, SAR1B, SBDS, SCAF4, SCAMP1, SCD5, SEC23A, SELENOF, SELENOI, SF3A3, SF3B3, SFPQ, SFXN5, SIL1, SIRT5, SLC12A9, SLITRK4, SMARCA5, SMARCD2, SMC1A, SND1, SNU13, SNX15, SNX29, SPATA20, SPR, SPTB, SRCAP, SRSF11, SRXN1, SSRP1, STIM1, STRBP, STX12, STX4, STXBP2, SWAP70, SYK, TALDO1, TCOF1, TERF2, TFB2M, THEM6, THOC1, THOC2, THUMPD1, TIMMDC1, TINF2, TIPRL, TM9SF2, TM9SF4, TMED1, TMEM109, TMEM192, TMOD1, TNPO1, TOM1L2, TP53I3, TPM1, TPM3, TPRKB, TRA2A, TRIM26, TRIM28, TRIM47, TRMT1, TSC2, TSLIG3A, TUBA1A, TWF2, TXNL1, UBA2, UBA5, UBE2Q1, UBLCP1, UBQLN1, USP10, USP7, VAC14, VARS2, VCPIP1, VPS16, VPS35L, VPS53, VTA1, VWF, WARS1, WDR26, XPO7, YES1, ZFR, ZGPAT, ZNF346, ZNRD2
Column: enm-2023-1827-Supplemental-Table-S1.xlsx-Sheet1-Unnamed_3

Genes (491): AAAS, AARS1, ABRACL, ACAD11, ACADM, ACADS, ACE, ACO2, ACTBL2, ACTR1A, ACTR2, AFM, AGTRAP, AHCYL2, AK1, ALDOA, ALDOC, ALG1, ANKRD35, ANO6, ANO8, ANXA6, AP3S1, AP3S2, AP4E1, API5, APMAP, ARAF, ARAP1, ARFGEF2, ARHGAP45, ARHGAP6, ARL6IP4, ARPC1B, ARPC2, ARPP19, ATAD1, ATP5MF, ATP8A1, ATXN2L, B2M, BCL2L13, BCL2L2, BET1, BORCS5, BPNT1, BPNT2, BRD4, BRIX1, BTD, C1QBP, C8B, CAD, CAMK2B, CAMK2D, CARM1, CCAR2, CCDC124, CCDC127, CD151, CD74, CD93, CDK5, CDK6, CDKN2C, CDS2, CERS2, CIAO3, CLASP2, CLEC14A, CLEC2L, CLU, CMAS, COA6, COASY, COBL, COL14A1, COL15A1, COL6A5, COMMD4, COQ5, CORO7, COX20, CPD, CPPED1, CPQ, CSE1L, CSPG4, CST3, CTNNA1, CTNNB1, CTSA, CUL2, CYP27A1, DAAM1, DARS2, DCAF1, DCPS, DCTN1, DCTN2, DCTN3, DCTN4, DDX17, DDX19A, DDX20, DDX24, DDX27, DDX41, DDX5, DDX54, DDX6, DHRS11, DIS3L2, DNAJC16, DOP1B, DSTN, DUS2, EBP, EDC4, EHBP1L1, EHD4, EIF3C, EIF4G2, ELAVL1, ELMO1, ELOC, ELP1, EMC7, EMILIN2, EPB41L3, EPPK1, ERC1, ERF, ERG28, ERO1A, EXOC3L2, FAAH, FABP5, FAM120B, FARSA, FARSB, FAT2, FBL, FBLL1, FBLN1, FCHO2, FKBP10, FKBP15, FLII, FLNB, FMR1, FN1, FOXK1, FTO, FTSJ3, FUBP3, FYTTD1, GAR1, GATAD2A, GBP1, GCC2, GDE1, GET3, GGA2, GHITM, GLS, GLYR1, GNA11, GNAO1, GOLGA2, GOT1, GPHN, GPKOW, GPT, GPX3, GSTM3, GTF3C3, GTPBP4, GYG1, H1-5, H2AC18, H2BC5, H3-3B, H3-7, H4C1, HADHA, HADHB, HBA2, HBB, HDHD5, HGH1, HHATL, HLA-A, HLA-DRA, HMGN3, HNRNPL, HNRNPUL1, HOOK1, HSCB, HSD17B8, HSF1, HSPA2, HUWE1, IGF2BP2, IGFALS, ILF2, IMMT, IPO11, IPO4, IQSEC1, IRF2BPL, IRF6, ITGA2, ITGA3, ITGA5, ITGAM, KARS1, KDM2A, KHDRBS3, KHSRP, KIF2A, KIF5B, KPNA3, LAP3, LARP7, LDHB, LETM1, LGALS3, LGALS3BP, LGI2, LIN7C, LMNA, LMNB1, LMNB2, LNPEP, LPP, LRG1, LRRC40, MAP1S, MAPK13, MAT2A, MAT2B, MATR3, MCCC1, MCUR1, MDH1, MECP2, METTL16, MFSD6, MMUT, MOCS2, MOCS3, MPC2, MRI1, MRPL15, MRPL2, MRPL27, MRPL40, MRPL41, MRPL46, MRPL49, MRPL58, MT-ATP8, MTMR9, MVD, MYBPC1, MYL9, MYO1C, MYO1D, MZT2B, NAMPT, NASP, NAXE, NBN, NCLN, NDUFA11, NDUFA5, NDUFB10, NDUFB11, NDUFB5, NDUFS2, NDUFS3, NDUFV1, NEK9, NFYC, NHLRC2, NHSL2, NID2, NLRP2, NME1-NME2, NOMO1, NONO, NOP56, NOP58, NOVA2, NPLOC4, NPM1, NPM2, NSFL1C, NUDCD1, NUDT12, NUP205, NUP35, NUP93, OGFOD3, OGFR, OXSR1, PACS2, PAIP1, PANK4, PARP4, PCNA, PDCD6, PDE4D, PDIA4, PDK2, PEPD, PFKM, PFN2, PGP, PIGU, PITRM1, PLCD1, PLD3, PLEC, PLEKHA1, PLIN3, POLG, POR, POTEE, PPL, PPM1B, PPP1R12A, PPP1R21, PPP1R3E, PPP3CA, PRDX3, PRDX6, PRELP, PRKAR2B, PRKCSH, PRKDC, PRPS2, PTBP1, PTCD1, PTGES2, PTGES3, PTGS1, PTPN11, PUS7, PYCR2, PYGL, PYGM, QDPR, RAB2A, RAB34, RAB35, RAB5B, RAB5C, RAD50, RAF1, RANBP2, RANGAP1, RARS2, RAVER1, RBM12, RBM14, RBM27, RBM3, RBM39, RBM5, RBMX, RCN1, RCN2, RHOG, RIMOC1, RIOX1, RMC1, RMDN1, RMDN3, RMND1, RNF170, RNF213, RNF40, RPS23, RPS25, RTRAF, RUFY2, S100A12, S100A16, SAMD1, SARNP, SBDS, SCAMP1, SCARF2, SCD5, SDC2, SDSL, SEC23A, SEH1L, SELENOF, SELENOI, SEPHS2, SEPTIN3, SERPINA3, SF3B5, SFXN2, SIL1, SIRT5, SLC12A9, SLC25A10, SLC25A37, SLC30A7, SLC4A1, SLC4A1AP, SLITRK4, SMARCD2, SMPD4, SND1, SNRPF, SORBS1, SPATA20, SPATS2L, SPR, SPTB, SQOR, SRBD1, SRCAP, SRRM2, SRSF11, SRSF2, SRSF5, STRBP, STX12, STX4, SUN1, SYK, SYN1, SYNE2, SYNE3, SYNJ1, TARS1, TBL2, TCEAL3, TCOF1, TDRD7, THEM6, THNSL1, THOC2, THUMPD1, TIMCC, TIPRL, TM9SF4, TMEM184C, TMEM231, TMPO, TMSB4X, TNPO1, TPM3, TRAM1, TRIM24, TRIM28, TRMT1, TSC2, TSLIG3A, TUBA1A, TUBB3, TWF2, TXNL1, TXNRD2, UBA1, UBA2, UBFD1, UBLCP1, UBQLN1, UQCC1, UQCC5, USP46, USP7, VARS2, VPS13D, VPS16, VPS53, WDR26, WFS1, XPO1, XPO7, XPOT, XRN2, ZFYVE1, ZNRD2
Column: enm-2023-1827-Supplemental-Table-S2.xlsx-Sheet1-Unnamed_3

Paper: PMC11066450
